Source: Rummagene, which extracts columns of genes from supplementary tables. Genes are given as human symbols even where the study used another organism, and not in the table's order.

Genes (6): RNASE10, GAPDH, OVCH2, GPX5, SPAG11B, ADAM28
Column: jrd-70-104-s001.pdf-0-Unnamed_0

Paper: PMC11017096
